Paper: PMC12685829
Gene lists read by software from the paper's tables and supplementary files (Rummagene). Names were converted to human gene symbols, whatever the organism studied; row order is not kept.

Column: DataSheet2.xlsx-TableS6-Unnamed_2
Genes (63): LSM10, HMGB4, PLSCR4, PRDM8, PLOD2, CEP89, TMEM129, DENND1B, TACC3, SLC23A2, KIFAP3, EVA1B, BICD1, RHPN2, PKDCC, PRKDC, SYT8, STK40, SNPH, PHC2, CNOT2, RBFOX3, FAAP24, ITPA, CSMD2, SNTG1, NRG3, FAM53A, ZCCHC7, APOD, ACER3, ZSWIM5, TNNT3, RBBP4, VPS13B, ZNF148, FGD4, EML4, NTMT2, ZIC4, NSD2, TBC1D30, GRB10, FGFR3, SLC12A8, RBFOX1, KCNC2, ANTXR2, SMAP1, LETM1, DCC, MNMIP1, SLC4A11, ZIC1, SYNC, LRP1B, ATP6V1H, DPYD, PRR33, LSP1, TNNI2, OSCP1, THRAP3

Column: DataSheet2.xlsx-TableS7-Unnamed_1
Genes (117): INPP5D, HCN2, RALGAPA2, TERB2, ISCU, SLCO2A1, SOX5, SSMEM1, ADGRE2, MECOM, RPS6KL1, ERMARD, ACTRT3, NPY1R, TPM4, C6orf120, SORD, DNAL1, ZFYVE1, HSH2D, CPA2, PSEN1, FBXO34, PDE6D, MLH3, THBS2, COPS7B, TMEM209, MLANA, DIS3L2, RCOR3, OR10H4, FKRP, SHF, STAT5B, INO80, STAT3, BRCA1, NAF1, JAK2, EFHD1, DPF3, CPA1, CFAP91, SLC1A5, NPPC, MIDEAS, ROCK2, MADCAM1, SLC66A3, TSC22D2, WDR27, STAT5A, ATG16L1, ATG14, BSG, PHF10, PNMA8A, TFCP2L1, DYNLT2, STRN4, RANBP6, SLCO1C1, RPL27, DPP10, NBR1, FBXL13, DACT3, HIF3A, RGS6, EIF4E2, ZSWIM2, PRKD2, PTGES3L, RAB8A, NPY5R, LRRC34, CHRND, CHRNG, SYNE2, RUNDC1, CCDC8, TRIM69, NPEPPS, RND2, GULP1, CLASP1, RBM25, TPGS1, MYNN, CPA4, FAM185A, DUOXA1, GNG8, ACYP1, CALM3, BRD10, TMEM106A, OR2Z1, PTGIR, VEPH1, EIF2B2, PPP5C, OR10H1, CIMAP1D, SLCO1B3, CDC34, DUOXA2, PTMA, VAT1, KCNH1, AARSD1, DUOX2, FAM171B, GZMM, DUOX1, IFI35
